Paper: PMC3316578
Gene lists read by software from the paper's tables and supplementary files (Rummagene). Names were converted to human gene symbols, whatever the organism studied; row order is not kept.

Column: pone.0033582.s003.docx-0-Cytokines
Caption: the retina upon αA protein administration to αA−/− mice with EAU (Fig. 5 and **Table S3**)  Analysis of protein levels of Th1/Th2/Th17 cytokines by ELISA. Data showing the cytokine levels in pg/ml in the retina of wild type mice (WT), WT mice with EAU (WT EAU), αA −/− mice with EAU (αA−/− EAU) and, αA −/− mice with EAU treated with αA protein (Treated αA−/− EAU). Multi- Multi-Analyte ELIS Array Kit (Qiagen) analyzes a panel of 12 cytokines involved in T helper cell biology using a conventional ELISA protocol all at once under uniform conditions. For the ELISA assay, we used 12 retinas (6 mice) as one sample. The protein was extracted from these samples and from the total 600 ul of the protein; 50 ul of the protein sample (40 ug) was added to each well containing each cytokine. This was done in triplicate.(See Materials and Methods for details).(DOCX)  Click here for additional data file
Genes (7): IL5, IL4, IL6, IL2, IL17A, IL10, IL13
